Gene lists read by software from the paper's tables and supplementary files (Rummagene). Names were converted to human gene symbols, whatever the organism studied; row order is not kept.

Genes (5): GABRA2, PRKAB1, ATP2C1, ACE, CACNA1C
Column: ijms-25-11395.nxml-Table_3-Unnamed_2

Paper: PMC11547083
